Source: Rummagene, which extracts columns of genes from supplementary tables. Genes are given as human symbols even where the study used another organism, and not in the table's order.

Genes (9): CLEC3B DERL1 MTSS2 RCCD1 SACK1A SLC35E1 SMARCD2 SRPK1 TAP2
Column: media-6.csv--Unnamed_854

Genes (9): ARHGAP19 CCDC28B KAT6A SMO SRPK2 SYNGR2 TAPBP TNNC2 VAPB
Column: media-6.csv--Unnamed_855

Genes (9): DHDDS MBOAT7 RBM17 RNF185 SMPD1 SRPRA TARBP1 TNFAIP1 VAPA
Column: media-6.csv--Unnamed_856

Genes (9): CTDP1 ITPRID2 MYO18A PIGY PLEKHS1 PPDPF SMPD2 TARS1 TNFAIP2
Column: media-6.csv--Unnamed_857

Genes (9): CNTN2 COL23A1 FKRP MAGI1 PPFIA1 SMS SSR1 SYNDIG1 TNFRSF1A
Column: media-6.csv--Unnamed_858

Genes (9): MMP28 NOL10 PCED1B PHYKPL RCSD1 SIGLEC1 SSR2 TAFAZZIN TNFRSF1B
Column: media-6.csv--Unnamed_859

Genes (9): ANKRD44 DLGAP2 ERMP1 SLC35D4 SNAP25 SSTR3 TBCC TNNC1 ZSCAN5A
Column: media-6.csv--Unnamed_860

Genes (9): DLGAP1 GDPD3 PAQR6 PKP4 RASL10B SNAPC1 SSTR5 TBCD TNNI2
Column: media-6.csv--Unnamed_861

Genes (9): CHURC1 DENND1C DENND2B GLYATL1 GNPTAB REPS1 SNRPA TBCE TNNT2
Column: media-6.csv--Unnamed_862

Genes (9): CEP76 NEXN PIK3R3 PRRC2A RAB11B SNRPD3 STAC TBL1X TNNT3
Column: media-6.csv--Unnamed_863

Genes (9): ATPAF2 ENC1 JADE1 SNRPE STAT1 TBXA2R TMEM129 TNR ZNF576
Column: media-6.csv--Unnamed_864

Genes (9): BNIP3 DENND2D DLG5 EBAG9 KCNAB2 STAT3 TBXAS1 THTPA TNXB
Column: media-6.csv--Unnamed_865

Genes (9): BRCC3 IKBKG MEX3A NLRP12 SCD5 SNTA1 STAT4 TCEA1 TOP1
Column: media-6.csv--Unnamed_866

Genes (9): FSD1 GAS7 MYADM SNTB1 STAT5B STRADA TCEA2 TOP2B WLS
Column: media-6.csv--Unnamed_867

Genes (8): ABHD16A CENPL CRB3 DGKZ GRHL2 MSMP SNTB2 TP53
Column: media-6.csv--Unnamed_868

Genes (8): DGKE DSN1 ELOC PXYLP1 SLC39A7 SMDT1 SOAT1 TP53BP1
Column: media-6.csv--Unnamed_869

Genes (8): DCAF10 DGKD IFT56 MRRF SCAF11 SOD3 TCF4 TP53BP2
Column: media-6.csv--Unnamed_870

Genes (8): BNIP3L C1S CHMP4C CST7 HNF1A MYOM2 NELFE STN1
Column: media-6.csv--Unnamed_871

Genes (8): COL27A1 DHRS3 ELOVL7 HNF1B IL33R SORL1 TP73 ZXDC
Column: media-6.csv--Unnamed_872

Genes (8): CALD1 FBF1 FCRL2 SOS1 SPECC1 TCF3 TPD52 YTHDC1
Column: media-6.csv--Unnamed_873

Genes (7): AIMP1 BCL2L14 ESRP2 MAP3K13 PAQR8 SOX5 TPD52L2
Column: media-6.csv--Unnamed_874

Genes (8): ABCC11 BICDL1 CABLES1 DOCK5 NOX5 SOX12 TCF7L2 TPM1
Column: media-6.csv--Unnamed_875

Genes (8): C2 CHST1 LRFN3 NXPE3 PSME3IP1 SP2 TSPOAP1 ZEB1
Column: media-6.csv--Unnamed_876

Genes (8): CBX4 DST FANK1 GCFC2 LRRC2 OSMR PHC3 TPM3
Column: media-6.csv--Unnamed_877

Genes (8): ARHGEF2 FYCO1 G6PC3 SHANK3 SPAG1 TCF12 TPM4 WWC2
Column: media-6.csv--Unnamed_878

Genes (9): DGLUCY MOB1B PAGR1 RASSF9 STAU1 TCF20 TPO UAP1 ZCCHC3
Column: media-6.csv--Unnamed_879

Genes (9): EXOC3L4 MLX MYLK2 PDLIM7 RIPOR1 SPARC STIM1 TPP2 UBTD1
Column: media-6.csv--Unnamed_880

Genes (9): ATP13A3 C3 NEK4 NRSN2 SPAST STRIP1 TCOF1 TIMM50 WDR20
Column: media-6.csv--Unnamed_881

Genes (9): ABHD8 BCAS1 MAPKAPK2 NR2C2 RFT1 SLC8B1 SPG7 STK3 TCP1
Column: media-6.csv--Unnamed_882

Genes (9): CDC73 CYTH3 HSP90B1 MICALL1 SEMA6D SLC24A1 SPI1 STK4 TECTB
Column: media-6.csv--Unnamed_883

Genes (9): BPGM CDKL5 CORO7 CSRNP3 DYNLT2 MGME1 SLX9 TRAF2 TTC5
Column: media-6.csv--Unnamed_884

Genes (9): CARS2 CYTH1 DCAF17 FDXACB1 RGS8 SPINT1 STK10 TDG TRAF3
Column: media-6.csv--Unnamed_885

Genes (9): AGPS C11orf52 DTD1 RNF128 SPP1 STK11 TEAD1 TRAF5 TUBA4B
Column: media-6.csv--Unnamed_886

Genes (9): ACTG2 BPHL CALM1 CD247 EAF1 ITGB1BP1 MRPL24 STRN TEAD3
Column: media-6.csv--Unnamed_887

Genes (9): ARMH3 ARRDC1 BAIAP2L2 COG7 DNAJC14 SPTAN1 STX1A TEC TRHR
Column: media-6.csv--Unnamed_888

Genes (9): CALCA CCDC33 CCT3 DNER KCNAB3 NKD1 SPTB STX3 TECTA
Column: media-6.csv--Unnamed_889

Genes (9): BPIFB1 MYOZ3 PPFIA3 SPTBN1 STXBP1 TCTN1 TEF TRIM46 TRIO
Column: media-6.csv--Unnamed_890

Genes (9): ADIPOR2 C4BPA DRC1 LRRC8E SRC STON2 SULT1A1 TEK ZMYM4
Column: media-6.csv--Unnamed_891

Genes (9): AKR1D1 CERS4 COPB2 FRAS1 HELZ2 LRRFIP1 SULT2B1 TERF2 TRPC3
Column: media-6.csv--Unnamed_892

Genes (9): BRCA1 ITPRIP LRRFIP2 PGBD5 SUOX TERT THOC7 TRPM2 WDR46
Column: media-6.csv--Unnamed_893

Genes (9): BST1 CNOT12 INTS4 SIRAL1 SREBF1 TESK1 TRPS1 UXS1 ZBTB22
Column: media-6.csv--Unnamed_894

Genes (8): ABCC8 CD9 CIPC OXNAD1 RIC3 SLC66A2 SREBF2 TFCP2
Column: media-6.csv--Unnamed_895

Genes (9): DIXDC1 EDC3 LGI1 NR2F2 SRP54 SURF4 TSN VCPKMT ZNF276
Column: media-6.csv--Unnamed_896

Genes (9): AURKB BRAF FHDC1 GPR37L1 NAA15 NAA16 SURF6 TFDP1 TSC1
Column: media-6.csv--Unnamed_897

Genes (9): BST2 DBF4B MTSS2 REEP6 SRP68 SSH2 TANGO6 TFDP2 TSC2
Column: media-6.csv--Unnamed_898

Genes (9): ADGRG1 C4BPB CCNJL GFM1 SPSB1 SRPK1 SVIL TFE3 TMEM88
Column: media-6.csv--Unnamed_899

Genes (8): HMBOX1 MAPKAPK5 SRPK2 TEDC2 TFF1 TSNAX UBE2Q2 VAPB
Column: media-6.csv--Unnamed_900

Genes (9): CCDC102A EIPR1 MYO19 RNASEH2B SCRT2 SRPRA SYN1 TFF2 VAPA
Column: media-6.csv--Unnamed_901

Genes (9): ADAMTSL1 BHLHE40 BRD3 ITPRID2 SNRNP25 SYN2 TFF3 TST UBTD2
Column: media-6.csv--Unnamed_902

Genes (9): GALNT14 MYO18A PIAS1 SRSF11 SSR1 SYT1 TFR2 TMEM134 TTC1
Column: media-6.csv--Unnamed_903

Genes (9): BTD CDC14B DNAJC7 MAGI1 MUS81 NDNF PEX11G SSR2 TFRC
Column: media-6.csv--Unnamed_904

Genes (9): B3GNT7 CDC14A HKDC1 RCSD1 SH3TC2 SSTR3 TACC1 TG TTC3
Column: media-6.csv--Unnamed_905

Genes (9): COQ10A DLGAP2 FBXO11 SRD5A3 SSTR5 TACR1 TCAP TGFA TTF1
Column: media-6.csv--Unnamed_906

Genes (9): CHD9 DENND2B DLGAP1 KLF9 MCPH1 OLFM2 PRPF18 TGFB1 TUB
Column: media-6.csv--Unnamed_907

Genes (9): CD6 FHOD3 NREP RNF208 STAC TADA2A TGFB1I1 THOC5 USB1
Column: media-6.csv--Unnamed_908

Genes (9): MUC5B PTER RAB11B RHBDF2 SPG11 STAT1 TAF2 TGFB2 YARS1
Column: media-6.csv--Unnamed_909

Genes (9): ARHGAP10 DLG5 NUP214 PDXK STAT3 TAF4 TGFB3 TLCD2 TRIP12
Column: media-6.csv--Unnamed_910

Genes (9): CCDC92 GXYLT2 MADD NEIL1 STAT4 STRADA TAF4B TGFBI TRIP11
Column: media-6.csv--Unnamed_911

Genes (9): ALPK1 C1orf105 CAV1 ICE2 NALF1 PGAP3 STAT5B TAF6 TGFBR1
Column: media-6.csv--Unnamed_912

Genes (7): CASK CRB3 KLF5 NAA50 PARP8 TGM4 TRIP10
Column: media-6.csv--Unnamed_913

Genes (8): ACSF2 CCPG1 D2HGDH NLRX1 ODAD1 STK16 TAL1 TGFBR2
Column: media-6.csv--Unnamed_914

Genes (8): DNLZ PXYLP1 SCARF1 TALDO1 TARS2 TGFBR3 TRIP4 VEPH1
Column: media-6.csv--Unnamed_915

Genes (8): CAV2 FASTKD1 GTF3C4 MRRF NUBPL TAP2 TGIF1 TUFT1
Column: media-6.csv--Unnamed_916

Genes (8): B4GALT6 NOG ORAI2 RUNX2 TAPBP TGM1 TULP1 VTCN1
Column: media-6.csv--Unnamed_917

Genes (8): CD163 CHMP4C RTL10 RUFY1 SLC25A12 TARBP1 TGM2 TULP3
Column: media-6.csv--Unnamed_918

Genes (8): C6 ELL3 HAUS8 NUMBL RUVBL1 TARS1 THBS3 ZDHHC14
Column: media-6.csv--Unnamed_919

Genes (8): AIMP1 B4GALT5 CEP63 CNTN2 KLF7 STEAP4 TNFSF4 TSPO
Column: media-6.csv--Unnamed_920

Genes (8): BICDL1 CNOT8 GALNT12 PHAF1 RUNX1 TAFAZZIN THRA TXK
Column: media-6.csv--Unnamed_921

Genes (8): PLPP3 STAM TAOK2 TBCC THRB TSPOAP1 TXN ZYG11B
Column: media-6.csv--Unnamed_922

Genes (8): FANK1 ITPKC NDST3 RUNX1T1 TBCD TIA1 TOP6BL TXNRD1
Column: media-6.csv--Unnamed_923

Genes (9): CDK13 LRRK1 MFHAS1 NHERF2 SCUBE1 STAU1 TBCE TIAM1 TYK2
Column: media-6.csv--Unnamed_924

Genes (9): ASB16 MLLT10 NOL9 PDE8B STIM1 TBL1X TIE1 TXNL1 TYMS
Column: media-6.csv--Unnamed_925

Genes (9): COLGALT1 CUBN MOB1B MORN2 NEK4 PSMG1 SLIT2 TBXA2R TIMP2
Column: media-6.csv--Unnamed_926

Genes (9): CPNE6 MOSMO MTERF2 PDLIM7 STK3 TBL1XR1 TBXAS1 TIMP3 TP63
Column: media-6.csv--Unnamed_927

Genes (9): CCDC6 JRK STK4 TADA2B TCEA1 TIMM50 TIMP4 TYRP1 VPS37B
Column: media-6.csv--Unnamed_928

Genes (9): C8A CBFA2T3 CDKL5 MAPKAPK2 TBCK TCEA2 TJP1 WDCP ZNF768
Column: media-6.csv--Unnamed_929

Genes (7): CYTH3 HSD17B6 RFX8 STK10 TJAP1 TK1 WDR59
Column: media-6.csv--Unnamed_930

Genes (8): FLAD1 KL MGME1 NARS2 SKAP1 STK11 TK2 UBA7
Column: media-6.csv--Unnamed_931

Genes (8): ARHGAP18 CYTH1 DNAH17 PDGFD STRN TBC1D17 TKT UBE2D2
Column: media-6.csv--Unnamed_932

Genes (9): CADPS2 ECHDC3 ITGB1BP1 MSMP RTCA STX1A TET1 TLE1 UBE2E1
Column: media-6.csv--Unnamed_933

Genes (9): ARRDC1 CPEB4 EIF4EBP3 ELOC LMAN1L RAB9A STX3 TLE2 UBE2E2
Column: media-6.csv--Unnamed_934

Genes (8): DPH7 MAFK NHERF1 RUNX3 STXBP1 TLE3 UBE2G1 ZKSCAN3
Column: media-6.csv--Unnamed_935

Genes (8): ABCB11 DNER KIF3B SLC25A22 SP6 SULT1A1 TLE4 UBE2G2
Column: media-6.csv--Unnamed_936

Genes (8): CCDC68 COPB2 NCOA1 SULT2B1 TLL2 UBE2H ZFYVE9 ZNF750
Column: media-6.csv--Unnamed_937

Genes (9): NUMB PPT2 PUS1 SUOX TCF4 TLN1 UBE2I ZBTB22 ZNF668
Column: media-6.csv--Unnamed_938

Genes (9): ABTB1 BST1 CD9 DYNLL1 FZD3 HNF1A SEC62 TM9SF2 UBE2L3
Column: media-6.csv--Unnamed_939

Genes (9): ABCC8 COX5A GEMIN7 HNF1B TLR5 TNKS UBE2V1 WNT10A ZNF276
Column: media-6.csv--Unnamed_940

Genes (9): ALDH4A1 DNAJC5 ELMO3 GPR37L1 NR2E1 NRXN1 SURF4 TCF3 UBE2V2
Column: media-6.csv--Unnamed_941

Genes (8): GRHPR IRS2 KATNBL1 KCNIP4 REEP6 SURF6 TSPAN8 UBE3A
Column: media-6.csv--Unnamed_942

Genes (8): ADGRG1 BST2 EIF3A MCTP1 OTOF PNPLA3 SUMO1 TSPAN4
Column: media-6.csv--Unnamed_943

Genes (9): BPIFB2 COG1 EIF3B GPR137B GRTP1 SVIL TCF7L2 UBE2Q2 UBP1
Column: media-6.csv--Unnamed_944

Genes (8): DCAF11 EIF3D GPR52 MICALL2 TGFBRAP1 TRAPPC10 UCHL3 ZEB1
Column: media-6.csv--Unnamed_945

Genes (9): EIF3H GCFC2 HS6ST1 KLHL36 S1PR2 SKIC8 SYN1 TMPRSS2 UCN
Column: media-6.csv--Unnamed_946

Genes (8): CLEC3B CLMN EIF3I GCNA SRSF11 SYN2 TCF12 UGCG
Column: media-6.csv--Unnamed_947

Genes (9): CBL FOXP2 GSDMD PEX11G SHOC2 SYT1 TCF20 TNNC2 UGP2
Column: media-6.csv--Unnamed_948

Genes (9): ACVR2B ADAM12 BTD EIF4G3 MLX SPRING1 STOML1 TNFAIP1 UGT8
Column: media-6.csv--Unnamed_949

Genes (9): ALG9 B3GNT7 PDCD1LG2 RECQL5 TACC1 TCOF1 TNFAIP2 UMOD VAMP4
Column: media-6.csv--Unnamed_950

Genes (9): CD276 HPS6 PIGS SOCS6 STX11 TACR1 TCP1 TNFRSF1A UCK2
Column: media-6.csv--Unnamed_951

Genes (9): BECN1 KCNG4 KLF9 RASSF7 SELENOF TECTB TNFRSF1B VASH2 VPS51
Column: media-6.csv--Unnamed_952

Genes (9): CBLB DYNLT2 KCNB2 PDHX SYAP1 TADA2A TNNC1 TTC21B UQCRB
Column: media-6.csv--Unnamed_953

Genes (9): CUL5 ORAI3 PEA15 SLTM TAF2 TDG TNNI2 UQCRFS1 ZRANB2
Column: media-6.csv--Unnamed_954

Genes (9): HYAL2 MMP20 MMRN2 SFXN1 TAF4 TEAD1 TNNT2 UBXN6 UROD
Column: media-6.csv--Unnamed_955

Genes (9): DGAT1 EHMT1 HSPB9 OLFM2 TAF4B TEAD3 TNNT3 TSGA10 UROS
Column: media-6.csv--Unnamed_956

Genes (9): ACTN1 AKNA MOB3B NREP SFXN5 TAF6 TEC TNR USF2
Column: media-6.csv--Unnamed_957

Genes (9): B4GALT4 CLRN1 KLF5 PBX4 PTER SNRNP40 ST7 TECTA TNS1
Column: media-6.csv--Unnamed_958

Genes (9): B4GALT3 CAMKMT ORMDL1 SLC35G2 TAL1 TEF TNXB TRIP12 UTRN
Column: media-6.csv--Unnamed_959

Genes (9): ACAD10 B4GALT2 KDM6A MED21 METTL8 TALDO1 TEK TOP1 TRIP11
Column: media-6.csv--Unnamed_960

Genes (9): B3GALNT1 KDM8 PGAP3 SRCIN1 SYTL3 TAP2 TERF2 TOP2B UVRAG
Column: media-6.csv--Unnamed_961

Genes (9): B3GALT2 LY6G6C PEAK1 TAPBP TERT TJP2 TP53 TRIP10 VAV1
Column: media-6.csv--Unnamed_962

Genes (9): B3GALT1 FADS2 LY6G5C ODAD1 PIP4K2C TARBP1 TESK1 TP53BP1 VAV2
Column: media-6.csv--Unnamed_963

Genes (9): ABCC12 PRR3 SERPINH1 TARS1 TFCP2 TMC5 TP53BP2 TRIP4 VBP1
Column: media-6.csv--Unnamed_964

Genes (9): C1S CD86 CNTN2 GTF3C4 NHEJ1 NOL4 NR2F2 THUMPD2 VCL
Column: media-6.csv--Unnamed_965

Genes (9): B9D2 CD163 CYP7B1 TAFAZZIN TFDP1 TP73 TRADD VDAC1 ZDHHC11
Column: media-6.csv--Unnamed_966

Genes (9): CSPP1 CYB5B HAUS8 MBTPS1 TBCC TFDP2 TP53INP1 TPD52 VDAC2
Column: media-6.csv--Unnamed_967

Genes (9): CDYL CNOT8 NHERF4 SNX4 TBCD TFE3 TPD52L2 USP5 VDR
Column: media-6.csv--Unnamed_968

Genes (9): ABCG2 COL18A1 EPHX3 SNX3 TAOK2 TBCE TFF1 TPM1 VEGFA
Column: media-6.csv--Unnamed_969

Genes (9): C2 MLF2 NHERF2 TBL1X TFF2 TM4SF20 TNFRSF8 URI1 VEGFB
Column: media-6.csv--Unnamed_970

Genes (9): CMIP CTNNAL1 EZR MED26 NEK11 SLIT2 TBXA2R TFF3 TPM3
Column: media-6.csv--Unnamed_971

Genes (9): ADAM19 CALM3 ITGBL1 JHY MED27 TBXAS1 TFR2 TPM4 VIPR2
Column: media-6.csv--Unnamed_972

Genes (9): EEPD1 FBXO44 GBF1 QKI RPAP2 TCEA1 TFRC TPO VRK1
Column: media-6.csv--Unnamed_973

Genes (9): CBLL1 CPNE6 DUSP16 ITM2B MYOM1 TCEA2 TG TPP2 VTN
Column: media-6.csv--Unnamed_974

Genes (8): AIM2 APOL5 C3 MYRF NUDT18 RIPK1 TADA2B TGFA
Column: media-6.csv--Unnamed_975

Genes (8): APOL3 CRADD EIF2AK3 NR2C2 RABEP2 TGFB1 TJAP1 VWF
Column: media-6.csv--Unnamed_976

Genes (8): HOMER2 HSP90B1 KL KMT2D TGFB1I1 THSD4 TNFSF13 WAS
Column: media-6.csv--Unnamed_977

Genes (9): ARHGAP18 HOMER1 MSMP SH3BP5L TGFB2 TNFSF12 TRAF2 UBA5 ZAN
Column: media-6.csv--Unnamed_978

Genes (9): ADAM15 AKAP7 DCAKD EIF4H ELOC KDM7A RAB9A TGFB3 TRAF3
Column: media-6.csv--Unnamed_979

Genes (8): CDS2 CLIP2 HDAC11 LNPK NHERF1 SH3BP5 TGFBI TRAF5
Column: media-6.csv--Unnamed_980

Genes (8): ACTG2 CORO2A FXR1 KIF3B PABPC4 PCYT1B PLBD1 TGFBR1
Column: media-6.csv--Unnamed_981

Genes (8): CHST3 ILKAP LPCAT1 SNAP23 TGM4 TRHR WFS1 ZFYVE9
Column: media-6.csv--Unnamed_982

Genes (9): CCT3 CD34 COX5A NAPG NPL NSD2 RIN3 TCF4 TGFBR2
Column: media-6.csv--Unnamed_983

Genes (9): AKAP6 CDK2AP1 DAGLA HNF1A NAPA NRXN1 TGFBR3 TRIO ZNF672
Column: media-6.csv--Unnamed_984

Genes (9): ACTN4 ATG5 ATP8B4 C4BPA GGACT HNF1B NRXN2 TGIF1 WNT2
Column: media-6.csv--Unnamed_985

Genes (9): CALML3 GRHPR RGS9 ROCK2 RPP21 TCF3 TGM1 TRPC3 WNT3
Column: media-6.csv--Unnamed_986

Genes (8): COG1 DLK1 MAPK8IP1 PRR5L TGM2 TRPM2 TUBB1 WNT5A
Column: media-6.csv--Unnamed_987

Genes (8): CYBRD1 FBP2 STX8 TGFBRAP1 THBS3 TRPS1 WNT5B WNT7A
Column: media-6.csv--Unnamed_988

Genes (8): ACTN2 CHST10 HS6ST1 NAA60 TCF7L2 TSPO WNT10B ZBP1
Column: media-6.csv--Unnamed_989

Genes (9): COLEC12 FOXP2 PGS1 SUCLG2 THRA TMC7 TSN WNT11 ZEB1
Column: media-6.csv--Unnamed_990

Genes (9): BTNL8 CLPTM1L GCFC2 SCARB1 STOML1 SUCLG1 THRB TSC1 WNT2B
Column: media-6.csv--Unnamed_991

Genes (9): ACVRL1 ADM2 CALR PSMF1 TCF12 TIA1 TRIM24 TSC2 WNT9A
Column: media-6.csv--Unnamed_992

Genes (9): C4BPB CCIN DPF3 GET1 KIF23 RECQL5 SPEF2 TCF20 TIAM1
Column: media-6.csv--Unnamed_993

Genes (9): ANP32A CDKL1 MAP6D1 MLX PIGS TBX4 TIE1 TSNAX WRN
Column: media-6.csv--Unnamed_994

Genes (9): BANF1 EIPR1 NPRL3 SLC4A7 TCOF1 TIMP2 TTYH2 UBXN8 WT1
Column: media-6.csv--Unnamed_995

Genes (9): DCAF5 GAN SELENOF SLC4A8 TCP1 TIMP3 TNIP3 TST XBP1
Column: media-6.csv--Unnamed_996

Genes (9): CAMK4 FGF18 HTRA3 SCARB2 SYNPO2L TECTB TIMP4 TTC1 XPNPEP1
Column: media-6.csv--Unnamed_997

Genes (9): COQ8B DNAJC7 DPM2 DYNLT2 MAGED1 SLC7A5 SYAP1 TJP1 XPNPEP2
Column: media-6.csv--Unnamed_998

Genes (9): CAMK2A CCNP INPP4B RPH3AL TDG TK1 TTC3 XPO1 ZRANB2
Column: media-6.csv--Unnamed_999

Genes (9): ADAMTS4 HM13 IQGAP1 SFXN1 SLC35E1 TEAD1 TK2 TTF1 XRCC2
Column: media-6.csv--Unnamed_1000

Genes (9): CD37 HSPB9 KAT6A MOB2 NRP1 TEAD3 TKT TUB XRCC3
Column: media-6.csv--Unnamed_1001

Genes (9): ADAMTS1 FMNL1 KYAT1 L2HGDH RNF208 SFXN5 SLC38A1 TEC TLE1
Column: media-6.csv--Unnamed_1002

Genes (9): DHDDS FXR2 LRRC3 MUC5B SNRNP40 SYNGAP1 TECTA TLE2 XRCC5
Column: media-6.csv--Unnamed_1003

Genes (9): CD84 GDPD5 GXYLT2 ORMDL1 PLPPR3 SPTLC2 TEF TLE3 YY1
Column: media-6.csv--Unnamed_1004

Genes (9): FBXO38 GDF15 GMPS LDLRAD4 MED21 NALF1 SYNDIG1 TEK TLE4
Column: media-6.csv--Unnamed_1005

Genes (9): D2HGDH NOL10 SYTL3 TBPL1 TDRD3 TERF2 TLL2 TMEM11 YWHAE
Column: media-6.csv--Unnamed_1006

Genes (9): CD38 DNLZ ENTREP1 ERMP1 SOCS2 TERT TLN1 TRIM11 YWHAG
Column: media-6.csv--Unnamed_1007

Genes (9): C1orf21 DENND1C GGH NPEPPS SEC62 TESK1 TJP2 TUFT1 YWHAZ
Column: media-6.csv--Unnamed_1008

Genes (9): CD86 CEP76 CFLAR CSRNP2 SCAMP1 TFCP2 TLR5 TULP1 ZAP70
Column: media-6.csv--Unnamed_1009

Genes (9): CCN4 JADE1 NR2E1 NR2F2 NTN1 SF1 TECR TULP3 TXNDC5
Column: media-6.csv--Unnamed_1010

Genes (9): C6 CLPB PROM1 SCD5 TFDP1 TMEM59 TP53INP1 TSPAN8 ZFP36
Column: media-6.csv--Unnamed_1011

Genes (9): ATAT1 CDYL ENTPD1 KSR1 PDRG1 PTTG1IP TFDP2 TNFSF4 TSPAN4
Column: media-6.csv--Unnamed_1012

Genes (9): ABCG2 ANKRD13A APOLD1 BAG3 CFAP410 GPR137B TFE3 TXK WLS
Column: media-6.csv--Unnamed_1013

Genes (9): CAMK2B GRHL2 PTGES TFF1 TNFSF8 TRAPPC10 TSC22D1 TXN ZNF3
Column: media-6.csv--Unnamed_1014

Genes (9): ASAP2 CDADC1 DSN1 EI24 MED26 TFF2 TMPRSS2 TXNRD1 ZNF182
Column: media-6.csv--Unnamed_1015

Genes (9): CLEC3B ENTPD2 IFT56 MED27 NR1I2 TFF3 TMEM50B TRIM8 TYK2
Column: media-6.csv--Unnamed_1016

Genes (9): ATP5MF PROZ QKI STN1 TFR2 TNNC2 TYMS URM1 ZNF24
Column: media-6.csv--Unnamed_1017

Genes (9): ELOVL7 ITM2B MPPED1 MRPL33 NECTIN4 TFRC TNFAIP1 UMAD1 WHR1
Column: media-6.csv--Unnamed_1018

Genes (9): AIM2 CALD1 LDB1 MACROH2A1 MORN2 SNX27 TG TNFAIP2 ZKSCAN1
Column: media-6.csv--Unnamed_1019

Genes (9): ESRP2 H6PD MAP4K4 PER3 SACK1D TGFA TNFRSF1A TYRP1 ZSCAN21
Column: media-6.csv--Unnamed_1020

Genes (9): BCAR1 C8A CA1 DOCK5 EIF2AK3 PER2 TGFB1 TMEM163 TNFRSF1B
Column: media-6.csv--Unnamed_1021

Genes (9): CAB39L CEP41 HOMER2 MZF1 PSME3IP1 RFX8 SYNJ1 TGFB1I1 TNNC1
Column: media-6.csv--Unnamed_1022

Genes (9): CA2 GTF2IRD1 HOMER1 ITM2C PHC3 ST3GAL5 TGFB2 TNNI2 UBA7
Column: media-6.csv--Unnamed_1023

Genes (9): ARHGEF6 CA4 ENTPD5 IER3 TGFB3 TNNT2 TSPAN14 UBE2D2 WWC2
Column: media-6.csv--Unnamed_1024

Genes (9): AKAP7 CDT1 DGLUCY NR1D1 SYNJ2 TGFBI TNNT3 UBE2E1 ZNF69
Column: media-6.csv--Unnamed_1025

Genes (9): CDC123 IL27RA KAZALD1 SLC8B1 SPAG6 TGFBR1 TNR UBE2E2 ZNF70
Column: media-6.csv--Unnamed_1026

Genes (9): ARHGEF7 BABAM2 DIAPH3 FBXL18 SH3BP5 TGM4 TNS1 UBE2G1 ZNF74
Column: media-6.csv--Unnamed_1027

Genes (9): CD34 CDC42BPB RRP36 SEMA6D TGFBR2 TNXB TSC22D4 UBE2G2 ZNF76
Column: media-6.csv--Unnamed_1028

Genes (9): AKAP6 CSRNP3 SOX13 SPHK1 TGFBR3 TOP1 TSSK3 UBE2H ZNF79
Column: media-6.csv--Unnamed_1029

Genes (9): AKAP1 ATG5 CA6 PREPL SQSTM1 TGIF1 TOP2B TRPM3 UBE2I
Column: media-6.csv--Unnamed_1030

Genes (9): CA9 CREB5 DCAF17 ROCK2 SGPL1 TGM1 TP53 UBE2L3 VMP1
Column: media-6.csv--Unnamed_1031

Genes (9): CDC16 ISCA1 MAD2L1BP MAPK8IP1 RELL1 TGM2 TP53BP1 TUBA4B UBE2V1
Column: media-6.csv--Unnamed_1032

Genes (9): CALM1 CAMK2D NAE1 PRDX6 STX8 THBS3 TP53BP2 UBE2V2 ZNF133
Column: media-6.csv--Unnamed_1033

Genes (9): BAIAP2L2 C1S SCARB1 SLC14A2 TAX1BP1 TSPO UBE3A WTAP ZNF135
Column: media-6.csv--Unnamed_1034

Genes (9): AKAP12 DOCK8 KRIT1 PSMF1 SUMO1 THRA TP73 VCPIP1 ZNF136
Column: media-6.csv--Unnamed_1035

Genes (9): BBOF1 CD44 EIF2B3 ELL KIF23 THRB TPD52 UBP1 ZNF142
Column: media-6.csv--Unnamed_1036

Genes (9): EIF2B5 RAB36 SLC4A7 TIA1 TPD52L2 TRIM46 TRIM7 UCHL3 ZNF143
Column: media-6.csv--Unnamed_1037

Genes (9): CD47 CPNE3 LRRC8E NUAK2 PCGF2 SCARB2 TIAM1 TPM1 UCN
Column: media-6.csv--Unnamed_1038

Genes (9): BUD31 C2 FRAS1 MAGED1 NCOR1 RNF170 TIE1 UGCG ZBTB16
Column: media-6.csv--Unnamed_1039

Genes (9): ADAMTS12 MTMR3 NCOR2 RPH3AL THOC7 TIMP2 TPM3 UGP2 ZNF146
Column: media-6.csv--Unnamed_1040

Genes (9): ADAMTS10 ADAMTS4 MTMR2 MTRF1 TIMP3 TPM4 UGT8 UXS1 ZNF148
Column: media-6.csv--Unnamed_1041

Genes (9): ACTN3 CA12 CAMK2G CD37 SLC66A2 TIMP4 TPO TRAF4 UMOD
Column: media-6.csv--Unnamed_1042

Genes (9): ABCG1 ADAMTS1 ASRGL1 CPNE1 TJP1 TPP2 UCK2 VANGL1 ZNF154
Column: media-6.csv--Unnamed_1043

Genes (9): AP1G2 C3 CELSR1 EDC3 FXR2 SBF2 TK1 VEZF1 VPS51
Column: media-6.csv--Unnamed_1044

Genes (9): AP1M1 GDF15 NAA15 NR2C2 RGS6 RNF146 TK2 TRIM26 UQCRB
Column: media-6.csv--Unnamed_1045

Genes (9): CD53 DBF4B ENDOU HSP90B1 RNF112 TBPL1 TKT UQCRFS1 ZNF611
Column: media-6.csv--Unnamed_1046

Genes (9): CACNA1C CD38 MED25 NUP155 SGCE SPSB1 TLE1 TRAF2 UROD
Column: media-6.csv--Unnamed_1047

Genes (9): CACNA1G SCAMP1 SHARPIN TEDC2 TESMIN TLE2 TRAF3 UROS ZMYM2
Column: media-6.csv--Unnamed_1048

Genes (9): FEZ1 HERC3 MYO19 TECR TLE3 TRAF5 USF2 ZNF205 ZNF239
Column: media-6.csv--Unnamed_1049

Genes (9): ACTG2 ARHGEF10 BRD3 CACNA1D CCNC CLRN1 HYI TLE4 TMEM59
Column: media-6.csv--Unnamed_1050

Genes (9): ENTPD1 FAHD1 HERC2 MUS81 TLL2 TRHR UTRN ZNF215 ZNF592
Column: media-6.csv--Unnamed_1051

Genes (9): BAG3 CCT3 HERC1 HKDC1 IKBKE KDM6A QTRT1 TLN1 ZNF236
Column: media-6.csv--Unnamed_1052

Genes (9): BSN FBXO11 GDF5 PTGES SEC62 SH3PXD2A SLC30A1 TRIO UVRAG
Column: media-6.csv--Unnamed_1053

Genes (9): C4BPA CHD9 EI24 MBD4 MICAL2 NCOA3 TLR5 VAV1 ZP3
Column: media-6.csv--Unnamed_1054

Genes (9): CHAF1B ENTPD2 FHOD3 FNIP1 MAP3K12 NR2E1 SKAP2 TRPC3 VAV2
Column: media-6.csv--Unnamed_1055

Genes (9): CANX FUBP3 PPM1F PRDM2 SPG11 TP53I3 TRPM2 TSPAN8 VBP1
Column: media-6.csv--Unnamed_1056

Genes (9): CCND2 CD58 CLTCL1 DDR1 NRG2 NUP214 TRPS1 TSPAN4 VCL
Column: media-6.csv--Unnamed_1057

Genes (9): ARMC9 CAPG GPR137B MACROH2A1 PTP4A1 SKIC3 TOP3B TSN VDAC1
Column: media-6.csv--Unnamed_1058

Genes (9): ALPK1 AP3D1 ENTPD3 ESS2 HS2ST1 LRP8 TRAPPC10 TSC1 VDAC2
Column: media-6.csv--Unnamed_1059

Genes (9): BCAR1 BTRC NAA50 SYN3 TMPRSS2 TSC2 TTLL4 TVP23A VDR
Column: media-6.csv--Unnamed_1060

Genes (9): ACSF2 BSND C4BPB CCND3 CLEC3B GTPBP1 MDC1 PUDP VEGFA
Column: media-6.csv--Unnamed_1061

Genes (9): CACNA2D1 CAPN1 CEP41 IQCB1 P4HA2 TARS2 TNNC2 TSNAX VEGFB
Column: media-6.csv--Unnamed_1062

Genes (9): CSDE1 EIPR1 EZR GTF2IRD1 NUBPL TNFAIP1 USP13 USP9X ZNF516
Column: media-6.csv--Unnamed_1063

Genes (9): CACNB1 CAPN2 CD59 ENTPD5 HPS4 ORAI2 TNFAIP2 TST VIPR2
Column: media-6.csv--Unnamed_1064

Genes (9): CACNB2 CAPN3 LPIN2 NAV3 NR1D1 RUFY1 TNFRSF1A TTC1 VRK1
Column: media-6.csv--Unnamed_1065

Genes (9): BABAM2 DNAJC7 ELL3 MARF1 NAV1 PXDN TNFRSF1B UBL4A VTN
Column: media-6.csv--Unnamed_1066

Genes (9): CACNB3 CEP63 IPO13 MYRF NAV2 SOX13 TKTL1 TNNC1 TTC3
Column: media-6.csv--Unnamed_1067

Genes (9): ABCC10 ALMS1 CAPS CREB5 PHAF1 SDC3 TNNI2 TTF1 VWF
Column: media-6.csv--Unnamed_1068

Genes (9): ARID1A FGD3 MAD2L1BP MOGS SLC25A44 STAM TNNT2 TUB WAS
Column: media-6.csv--Unnamed_1069

Genes (9): ATG16L2 DYSF EIF4H ITPKC PRDX6 RNF103 RNF208 TNNT3 TTI1
Column: media-6.csv--Unnamed_1070

Genes (9): CACNB4 CLIP2 COLQ FAM53B MUC5B MVB12B SCUBE1 TNR WTAP
Column: media-6.csv--Unnamed_1071

Genes (9): AKAP12 CORO2A DEPDC5 MALL MLLT10 SEC16B TLCD2 TNS1 TRRAP
Column: media-6.csv--Unnamed_1072

Genes (9): ACOX2 CD44 CUBN GXYLT2 KDM4A MAPKAPK3 STBD1 TNXB WFS1
Column: media-6.csv--Unnamed_1073

Genes (9): CAST DYNC2I2 MTERF2 N4BP1 NALF1 NSD2 RAB36 SEMA3B TOP1
Column: media-6.csv--Unnamed_1074

Genes (9): ACOX3 CCDC6 CD47 CLINT1 D2HGDH DAGLA SELENBP1 SLMAP TOP2B
Column: media-6.csv--Unnamed_1075

Genes (9): AXIN1 BMERB1 DNLZ MANF NCOR1 TP53 VGLL4 WDCP WNT2
Column: media-6.csv--Unnamed_1076

Genes (8): AXIN2 GREB1 NCOR2 PGLYRP1 TP53BP1 TUFT1 USP7 WNT3
Column: media-6.csv--Unnamed_1077

Genes (9): BRAP FLAD1 LIMD1 NUP93 RAB7A TP53BP2 TRAF4 TULP1 WNT5A
Column: media-6.csv--Unnamed_1078

Genes (9): ABCG1 C1S CDC45 GLB1L2 KCNAB1 NCOA4 TULP3 UBE3C WNT7A
Column: media-6.csv--Unnamed_1079

Genes (9): C6 CAPZB DUSP26 KLC4 LMTK1 PDGFD PRORP TP73 WNT10B
Column: media-6.csv--Unnamed_1080

Genes (9): CRELD1 EDEM1 FZD6 GASK1A KALRN RGS6 TET1 TPD52 WNT11
Column: media-6.csv--Unnamed_1081

Genes (9): CD53 CPEB4 FZD9 OTUB2 RSPRY1 TNFSF4 TPD52L2 TRAM2 WNT2B
Column: media-6.csv--Unnamed_1082

Genes (9): DPH6 GFI1B HROB NUP155 PUM1 TPM1 TXK WNT9A ZKSCAN3
Column: media-6.csv--Unnamed_1083

Genes (9): C2 CARS1 CDKL2 CYREN FEZ2 GET1 PPP6R2 SP6 TXN
Column: media-6.csv--Unnamed_1084

Genes (9): CCDC68 FEZ1 LRFN4 ST18 SYT8 TCF7L1 TPM3 TXNRD1 WRN
Column: media-6.csv--Unnamed_1085

Genes (9): ADPGK ARHGEF10 CAD PUS1 TPM4 TYK2 UBE3D ULK2 WT1
Column: media-6.csv--Unnamed_1086

Genes (9): ABTB1 AUNIP CCNG2 GSG1 HERPUD1 TPO TYMS XBP1 ZNF592
Column: media-6.csv--Unnamed_1087

Genes (9): DRC3 GARRE1 IKBKE MORN2 PHLDB2 SCNM1 TPP2 WNT10A XPNPEP1
Column: media-6.csv--Unnamed_1088

Genes (9): C3 CDCA3 DBNDD1 DNAJC5 MOSMO SH3PXD2A TMEM250 USP6NL XPNPEP2
Column: media-6.csv--Unnamed_1089

Genes (9): DDA1 FAM131B KATNAL2 KCNIP4 MICAL2 NR2C2 TAF1C TYRP1 XPO1
Column: media-6.csv--Unnamed_1090

Genes (9): AQR ARHGAP24 BTBD6 C8A FNIP1 GID4 HSP90B1 PNPLA3 XRCC2
Column: media-6.csv--Unnamed_1091

Genes (9): AHNAK BPIFB2 EPPK1 NOS1AP PPM1F RFX8 TAF1B TRAF2 XRCC3
Column: media-6.csv--Unnamed_1092

Genes (9): CASP2 CD58 FMNL1 PDCL3 SEL1L2 TAF1A TMEM63A TRAF3 UBA7
Column: media-6.csv--Unnamed_1093

Genes (9): DCAF11 ERI3 H3C6 MAP3K14 SKIC3 TRAF5 UBE2D2 XRCC5 ZNF646
Column: media-6.csv--Unnamed_1094

Genes (9): ACTG2 NABP2 ODAD4 RAB11FIP3 SKIC8 SNX21 TTLL4 UBE2E1 YY1
Column: media-6.csv--Unnamed_1095

Genes (9): CEP104 DDX54 FAM110A LDLRAD4 SHOC2 SOCS3 SOCS5 TRHR UBE2E2
Column: media-6.csv--Unnamed_1096

Genes (9): ADAM12 AIF1L CCT3 CLIC3 DOCK4 KCTD15 MDC1 UBE2G1 YWHAE
Column: media-6.csv--Unnamed_1097

Genes (9): BRSK2 HDAC9 IQCB1 PDCD1LG2 RILP SECISBP2 TRIO UBE2G2 YWHAG
Column: media-6.csv--Unnamed_1098

Genes (9): C4BPA CD276 COG3 HIP1R PRRG4 UBE2H USP34 YWHAZ ZNF516
Column: media-6.csv--Unnamed_1099

Genes (9): ASPSCR1 CCP110 CD59 OTULIN RASSF7 TRPC3 UBE2I UCK1 ZAP70
Column: media-6.csv--Unnamed_1100

Genes (9): KLHL13 MARF1 PDHX SETD1A SF1 TMEM223 TMUB1 TRPM2 UBE2L3
Column: media-6.csv--Unnamed_1101

Genes (9): BAZ1B CUL5 EIF5B LAPTM4A METTL16 RASSF5 TRPS1 UBE2V1 ZFP36
Column: media-6.csv--Unnamed_1102

Genes (9): BCL2L12 FTO IFT140 IPO13 PTTG1IP TP53I13 TSN UBE2V2 UBXN6
Column: media-6.csv--Unnamed_1103

Genes (9): AKNA CFAP410 ELOVL6 RTP3 SDC3 TSC1 UBE3A ZNF536 ZNF616
Column: media-6.csv--Unnamed_1104

Genes (9): CCM2 CLSTN3 EXOC3L2 MLPH PBX4 SUMO1 TSC2 TTI1 ZNF3
Column: media-6.csv--Unnamed_1105

Genes (9): ACAD10 C4BPB FER1L5 GUCD1 KDM4A SLK UBP1 WDR77 ZNF182
Column: media-6.csv--Unnamed_1106

Genes (9): CTU1 N4BP1 PHACTR2 SLC25A23 SRCIN1 TMEM50B TSNAX UCHL3 ZMIZ2
Column: media-6.csv--Unnamed_1107

Genes (9): C11orf68 CD81 CLINT1 EIPR1 FAM110B TRAPPC6A TTYH3 UCN ZNF24
Column: media-6.csv--Unnamed_1108

Genes (9): CARD14 H4C3 MED30 MPPED1 RIPOR2 SLC44A4 TST UGCG VGLL4
Column: media-6.csv--Unnamed_1109

Genes (9): C1orf116 HDAC4 MCFD2 NUP93 SELENOO THUMPD2 TTC1 UGP2 ZKSCAN1
Column: media-6.csv--Unnamed_1110

Genes (9): BMF BZW1 DNAJC7 FAM167A MFAP5 TAF1D TOX UGT8 ZSCAN21
Column: media-6.csv--Unnamed_1111

Genes (9): CA1 DYNLRB2 ITIH5 LZTS3 MAPKAP1 SPAG9 TTC3 UBE3C UMOD
Column: media-6.csv--Unnamed_1112

Genes (9): B9D2 BTAF1 DHX58 DYNLRB1 EDEM1 JADE3 MZF1 TTF1 UCK2
Column: media-6.csv--Unnamed_1113

Genes (9): CA2 CYB5B ERI1 NDUFAF5 RASSF2 TLN2 TRAM2 TUB VPS51
Column: media-6.csv--Unnamed_1114

Genes (9): CA4 CD99L2 DERL1 PUM1 RAPGEF5 RNF208 SH2D2A UQCRB USP5
Column: media-6.csv--Unnamed_1115

Genes (9): BCLAF1 CCDC28B COL18A1 MUC5B PPP6R2 PSTPIP2 RPS6KL1 UQCRFS1 ZNF69
Column: media-6.csv--Unnamed_1116

Genes (9): EIF4A3 MBOAT7 MLF2 PSTPIP1 TLCD2 TRAPPC9 ULK2 UROD ZNF70
Column: media-6.csv--Unnamed_1117

Genes (9): ATG13 CALM3 GPRC5A GXYLT2 HERPUD1 PPDPF SH3BGRL2 UROS ZNF74
Column: media-6.csv--Unnamed_1118

Genes (9): FKRP GARRE1 JAM3 NALF1 SSPN TM9SF4 USF2 YIF1B ZNF76
Column: media-6.csv--Unnamed_1119

Genes (9): CLRN1 D2HGDH EEPD1 FERMT3 MLIP MMP28 TBC1D5 USP6NL ZNF79
Column: media-6.csv--Unnamed_1120

Genes (9): CA6 CDA DNLZ DUOXA1 DUSP16 FAM131B NRIP2 UTRN ZSCAN5A
Column: media-6.csv--Unnamed_1121

Genes (9): APOL3 AQR CA9 CRISPLD2 GDPD3 KDM6A PIEZO1 STPG1 TUFT1
Column: media-6.csv--Unnamed_1122

Genes (9): GNPTAB GPRIN2 MAP7 RELL1 RNF144A TAS1R1 TULP1 UVRAG YPEL3
Column: media-6.csv--Unnamed_1123

Genes (9): HYAL3 KMT2D MATR3 NFS1 NOS1AP PRRC2A TULP3 VAV1 ZNF133
Column: media-6.csv--Unnamed_1124

Genes (9): C6 INHBE PRC1 SH3BP5L SNX17 TMEM63A VAV2 ZNF135 ZNF576
Column: media-6.csv--Unnamed_1125

Genes (9): GASK1A KDM7A KIAA0586 MCU RIOK1 THTPA VBP1 ZNF136 ZNF646
Column: media-6.csv--Unnamed_1126

Genes (9): BRCC3 LNPK MTSS1 RAB11FIP3 SLC25A18 SLC7A6 TNFSF4 VCL ZNF142
Column: media-6.csv--Unnamed_1127

Genes (9): ATG10 FSD1 PAPSS2 PRRT1 PTDSS1 SECISBP2L TXK VDAC1 ZNF143
Column: media-6.csv--Unnamed_1128

Genes (9): ABHD16A FXR1 ITCH KIAA0408 PAPSS1 PCGF2 SERTAD2 TXN VDAC2
Column: media-6.csv--Unnamed_1129

Genes (9): CEP104 CKAP5 GRWD1 ILKAP SLC39A7 STARD13 TXNRD1 VDR ZBTB16
Column: media-6.csv--Unnamed_1130

Genes (9): DOCK4 MAML1 MMEL1 NPL PIAS2 TYK2 VEGFA ZNF146 ZNF484
Column: media-6.csv--Unnamed_1131

Paper: PMC9901011 (part 5 of 9)
